Paper: PMC7312057
Gene lists read by software from the paper's tables and supplementary files (Rummagene). Names were converted to human gene symbols, whatever the organism studied; row order is not kept.

Column: ijerph-17-03864.nxml--PDMS-2
Caption: **Table 2**  Descriptive statistics for the PDMS-2 results in each age-range groupMinPSLSOMSFMSVMISGMFM
Genes (5): A2ML1, CSF1R, PPP1R3A, LIAS, FMOD
